Paper: PMC5785701 (part 3 of 3)
Gene lists read by software from the paper's tables and supplementary files (Rummagene). Names were converted to human gene symbols, whatever the organism studied; row order is not kept.

Column: mmc2.xlsx-Table_S5-Unnamed_1
Caption: gene signature. Color represents the combined score from Enrichr (see Figures S2 and S3; **Table S1**)  Document S2. Tables S1–S5
Genes (98): ABCG4, ADCY1, ADCY5, ANKH, ANO2, ASIC1, ATP11A, ATP8A1, ATP8A2, BACE1, CD19, CHRM4, CLSTN1, CNNM4, CNTNAP5, DBH, DPP4, EMB, ESYT3, GABRR2, GDPD5, GJD2, GPC5, GPR62, GRIK4, GRM6, HCN1, IGSF1, IGSF21, ITGA4, JAG2, JAM2, JPH3, KCNB1, KCNB2, KCNC4, KCNF1, KCNG2, KCNH6, KCNT2, KCNV2, KREMEN2, LRFN2, LRFN3, LRIT2, LRIT3, MEGF9, MMD2, MS4A6A, MSLN, NIPAL2, NTM, NTNG2, OPN1LW, OR11H4, OR1N2, OR8A1, PCDHA13, PCDHAC2, PLXDC1, PROM1, RHBDL1, SCN1B, SCN3B, SEMA6D, SEZ6, SGCD, SIRPB1, SLC12A5, SLC16A6, SLC17A7, SLC1A2, SLC1A7, SLC23A2, SLC24A2, SLC24A4, SLC2A11, SLC2A9, SLC38A5, SLC39A5, SLC40A1, SLC6A6, SLITRK6, SSTR5, STX3, SV2B, SVOP, SYNDIG1, SYP, TLCD3B, TMEM132C, TMEM38A, TRPC7, TRPV2, TSPAN18, TSPAN9, XK, ZDHHC2

Column: mmc2.xlsx-Table_S5-Unnamed_2
Caption: gene signature. Color represents the combined score from Enrichr (see Figures S2 and S3; **Table S1**)  Document S2. Tables S1–S5
Genes (6): CD19, DPP4, JAM2, MS4A6A, PROM1, SIRPB1

Column: mmc2.xlsx-Table_S5-Unnamed_5
Caption: gene signature. Color represents the combined score from Enrichr (see Figures S2 and S3; **Table S1**)  Document S2. Tables S1–S5
Genes (169): ABCC5, ABCG4, ADCY1, ADCY9, ANKH, ANO2, ASIC1, ATP11A, ATP13A2, ATP1A3, ATP8A1, ATP8A2, ATP9A, BACE1, CACNG4, CATSPER2, CD163, CD19, CD302, CHRM4, CHRNA3, CHRNB2, CHRNB4, CLCN3, CLCN4, CLSTN1, CNNM4, CNTN1, CNTNAP2, CNTNAP5, DPP4, ELFN1, EMB, ENTPD8, EPHA10, ERMAP, FNDC10, FZD4, GABRG2, GDPD5, GJD2, GPC5, GPR155, GPR27, GRIK4, GRM6, GUCY2D, HCN1, IGDCC3, IGDCC4, IGSF21, IL13RA1, ITGA4, ITM2C, JAG2, JAM2, JPH3, KCNB1, KCNB2, KCNC4, KCNF1, KCNG2, KCNH6, KCNK15, KCNS2, KCNT2, KREMEN2, LHFPL3, LHFPL4, LINGO3, LMLN, LRFN2, LRIT1, LRIT3, LRRC8B, MEGF9, MFSD11, MMD2, MMP15, MPL, MSLN, NCR3LG1, NIPAL2, NIPAL3, NRSN2, NTNG2, OPN1LW, OPN1MW, OPRD1, PAQR9, PCDHA13, PCDHAC1, PCDHAC2, PGAP6, PIGQ, PLCH2, PODXL, PROM1, PRPH2, PTPRN, PTPRN2, RELL2, RHBDL1, RHOT2, ROBO2, RTN4RL1, SCAMP5, SCAP, SCN3B, SCTR, SDC2, SEMA4B, SEMA6D, SEZ6, SGCD, SIRPA, SLC12A5, SLC12A6, SLC13A2, SLC16A6, SLC17A5, SLC17A7, SLC1A2, SLC1A4, SLC1A7, SLC23A2, SLC24A2, SLC24A4, SLC29A4, SLC2A11, SLC38A3, SLC38A5, SLC39A5, SLC40A1, SLC44A1, SLC46A1, SLC46A3, SLC4A2, SLC6A6, SLC8A1, SLCO4A1, SLITRK6, SSTR5, STX3, SUSD2, SV2B, SVOP, SYNDIG1, SYNGR1, SYP, SYT14, SYT4, TLCD3B, TMEM127, TMEM132C, TMEM151A, TMEM151B, TMEM164, TMEM175, TMEM38A, TRPV2, TSPAN13, TSPAN19, TSPAN33, TSPAN7, TSPAN9, XK, XKR4, ZDHHC2

Column: mmc2.xlsx-Table_S5-Unnamed_6
Caption: gene signature. Color represents the combined score from Enrichr (see Figures S2 and S3; **Table S1**)  Document S2. Tables S1–S5
Genes (10): CD163, CD302, DPP4, FZD4, JAM2, MPL, PROM1, SDC2, SLC44A1, TSPAN7
